Paper: PMC12035932
Source: Rummagene, which extracts columns of genes from supplementary tables. Genes are given as human symbols even where the study used another organism, and not in the table's order.

Column: CJAS_52_2420221.nxml-Table_1-Unnamed_0; CJAS_52_2420221.nxml-Table_2-Unnamed_0; CJAS_52_2420221.nxml-Table_3-Unnamed_0; CJAS_52_2420221.nxml-Table_4-Unnamed_0
Genes (15): RPS23, RPS15, RPS25, RPS26, RPS27, RPS18, RPS19, RPS17, PSMD1, RPS5, RPS21, RPS20, RPS16, RPS13, RPS24
